Paper: PMC8573251
Gene lists read by software from the paper's tables and supplementary files (Rummagene). Names were converted to human gene symbols, whatever the organism studied; row order is not kept.

Column: Table_1.docx-0-Supplementary_Table_1_Complete_gene_name_of_15_genes
Caption: Figures 4A, B . The complete gene names of 15 genes are shown in **Supplementary Table 1**  Click here for additional data file
Genes (15): BOD1 ERI3 GCLM GDI2 GTF3C6 HTATIP2 KIF18A NOL10 PRDX6 RAP2A SAC3D1 SEMA3F SLC1A5 UCK2 ZIC2
